Paper: PMC7501632
Source: Rummagene, which extracts columns of genes from supplementary tables. Genes are given as human symbols even where the study used another organism, and not in the table's order.

Column: 13104_2020_5286_MOESM1_ESM.docx-0-Gene_symbol
Caption: genetic information to the next generation of cells. Chicken PGCs originate from the epiblast [**1**]  Additional file 1: Figure S1. Migration of chicken PGCs in early embryogenesis (according to Kuwana T., 2018, unpublished). Figure S2. NANOG gene amplification curve based on RNA isolated from gonadal PGCs collected from 3 stages of embryonic development: 4.5, 8 and 12.. Figure S3. DAZL gene amplification curve based on RNA isolated from gonadal PGCs collected from 3 stages of embryonic development: 4.5, 8 and 12. Figure S4. The number of differentially expressed genes showing up regulation (cut off >2.0) of expression in primordial germs cells detected between embryo development days:12 vs 4.5 (blue), 8 vs 4.5 (red) and 8 vs 12 (green). Figure S5. The number of differentially expressed genes showing down regulation (cut off >2.0) of expression in primordial germs cells detected between embryo development days:12 vs 4.5 (blue), 8 vs 4.5 (red) and 8 vs 12 (green). Figure S6. Analysis of the relationship between proteins encoded by genes whose expression was downregulated in PGCs on day 8 of embryo development. Lines of interactions according to STING: light blue – from curated databases; pink – experimentally determined; dark green – gene neighborhood; red – gene fusions; dark blue – gene co-occurrence; light green – textmining; black – co-expression; violett – protein homology. Table S1. List of selected genes for microarray validation with designed primer sequences for RT-qPCR reaction. Table S2. Microarray validation. Results of RT-qPCR analysis for panel of the most up or down expressed genes selected from microarrays results in 3 stages of embryo development. *statistically significant (P < 0.05)
Genes (6): MIEN1, CCL4, MYH7, NEFL, ANXA1, CYP11A1
